Paper: PMC9254375
Gene lists read by software from the paper's tables and supplementary files (Rummagene). Names were converted to human gene symbols, whatever the organism studied; row order is not kept.

Column: ijmsv19p0993.nxml--Sirtuins
Genes (5): SIRT4, SIRT6, SIRT2, SIRT3, SIRT1
